Paper: PMC8842725
Gene lists read by software from the paper's tables and supplementary files (Rummagene). Names were converted to human gene symbols, whatever the organism studied; row order is not kept.

Column: Table_2.xlsx-Sheet1-Unnamed_4
Caption: 2015 and RNAhybrid (Kruger and Rehmsmeier, 2006). The predicted target genes were listed in **Table S3**  Click here for additional data file
Genes (409): ABCB11, ABCG1, ACER2, ACTR5, ACVR1B, ADAMTS9, ADCY9, ADGRG2, ADGRL1, AEBP2, AFG1L, AHR, AKAP3, ANAPC13, ANKEF1, ANKRD26, ANKRD33B, ANKRD34B, ANKRD42, ANTXR1, APPBP2, ARHGAP1, ARHGAP26, ARHGEF3, ARL5B, ARNT, ARV1, ATP11C, ATP7A, ATP8B1, ATP9A, AZIN1, B4GALT6, BACH2, BAMBI, BARD1, BCL2L13, BCORL1, BMP8A, BMPR1B, BRWD3, BSN, BTBD8, C1QTNF7, C20orf96, C5orf15, C9orf57, CALHM4, CALM1, CAMTA1, CBL, CCDC112, CCDC82, CCR9, CD8A, CDH11, CDKN1A, CELF2, CELSR1, CENATAC, CEP164, CHD2, CHIC1, CHIC2, CHURC1-FNTB, CIAPIN1, CLIP1, CLK3, CLOCK, CMAS, CNTN4, COL19A1, COL4A3, CP, CPAP, CPD, CPSF6, CPSF7, CREBZF, CSMD3, CTDSPL2, CTF1, CTNNA3, CTTNBP2NL, CXCL1, CXCL2, CXCL5, CYTL1, DCAF7, DDAH1, DDC, DDR2, DDX17, DDX4, DEFA5, DEK, DENND4C, DERL1, DGCR2, DGKE, DGKH, DNAI4, DNAJB14, DNAJC10, DOP1A, DSCC1, DSTYK, DYRK1A, DYRK2, DZANK1, DZIP1, EBF1, EDA, EFNA5, EIF3H, EN2, ENOX1, ENPP4, EPHA4, EPHA7, ESRRB, ETNK1, FAM193A, FAM204A, FARP1, FAT1, FCHO2, FCN2, FEM1B, FGD6, FGGY, FIBIN, FLT1, FNDC9, FNTB, FOXQ1, FREM2, FRMD6, FSD2, FXN, FZD4, G3BP1, GABRB2, GALNT16, GALNT2, GAS7, GBE1, GCOM1, GGNBP2, GK5, GLE1, GLRB, GLYR1, GNG2, GORAB, GPC3, GPR176, GPX3, GRM5, GTF2A1, H1-0, HECW2, HHAT, HIPK2, HMGCR, HSD17B3, HYLS1, IRF2BP2, JADE2, JAM3, JMY, KANK2, KCNJ1, KCNT2, KCTD1, KCTD10, KCTD4, KDM6A, KEAP1, KIAA1549, KIF1C, KLF10, KLHL2, KLHL6, KMT2A, KRT24, KRTAP1-3, LANCL2, LHFPL2, LIN7C, LRIT2, LRRTM3, LYN, M6PR, MAGI3, MAML2, MAPRE1, MARVELD2, MBNL1, MBNL2, MCCC2, MECP2, MED6, MICB, MIEF1, MIER1, MIER3, MIMS1, MIXL1, MMP16, MMP7, MRM2, MRPL35, MTMR4, MUC15, MXI1, MYLK4, NAA25, NAV1, NCKAP5, NHS, NLGN1, NLGN4Y, NNT, NOM1, NR3C1, NR3C2, NRF1, NSD3, NSUN4, NTAN1, NTAQ1, NTN4, NTRK2, OGT, OXSR1, PABPN1, PAM, PAPOLA, PARP14, PAX3, PBRM1, PCSK1, PGAM4, PHF14, PHOX2B, PIP4P2, PKIA, PLD1, PLXDC2, POLR1F, POLR2M, POU4F2, PPFIA1, PPM1A, PPP1R17, PPP2R5E, PRKAA2, PRKAB2, PRKACB, PRP4K, PRPF40A, PRRC2B, PRRG1, PRSS16, PTBP2, PTEN, PTPDC1, PTPN4, RAB11FIP2, RAB27B, RABGAP1, RAD51D, RAP1GDS1, RAP2C, RASAL2, RASSF5, RBM46, RBMS3, RBPJ, REEP3, RELCH, RETREG2, RETSAT, RFX1, RGL1, RHOH, RIMBP2, RNF125, ROBO2, RSF1, RWDD2A, SACK1B, SAR1A, SBNO1, SCARA5, SCGB1D2, SCGB1D4, SCUBE3, SEC23IP, SEL1L, SELENOW, SEMA4D, SEMA6C, SEPHS1, SERPINB7, SERPINB9, SFTPB, SGCB, SGCD, SHTN1, SIAH2, SIKE1, SLC1A6, SLC24A4, SLC25A40, SLC26A2, SLC26A7, SLC2A13, SLC30A9, SLC4A4, SLC5A3, SLCO2A1, SLIT2, SMARCAD1, SMG1, SNIP1, SNX1, SP1, SP3, SPIRE1, SRCAP, SRD5A2, SRP72, SRSF1, STARD4, STK10, STK17B, STK26, STMN2, STX7, STXBP5L, SYNC, TAF4, TCHH, TDRD5, TERB2, TGFBR1, THSD4, THSD7A, TIGD2, TLL1, TM9SF2, TMEM117, TMEM127, TMEM132B, TMEM182, TMEM184C, TMEM209, TMEM245, TMEM263, TMEM33, TMEM68, TMEM87B, TMTC1, TNFAIP1, TNFRSF19, TNFRSF9, TOR1AIP1, TRIT1, TRPC1, TRPS1, TSC22D1, TTC33, TUBB2A, TXLNG, TXNL1, TYW2, UBAP1, UBL3, UBN2, UGGT1, USP32, USP33, USP44, UTP11, VEPH1, VGLL4, VTI1A, WDR11, WDR48, WEE1, YAP1, YIPF1, YPEL4, ZBTB1, ZBTB41, ZC3H6, ZKSCAN8, ZNF136, ZNF236, ZNF385B, ZNF460, ZNF470, ZNF483, ZNF500, ZNF548, ZNF730, ZNF839
